Paper: PMC13776431
Gene lists read by software from the paper's tables and supplementary files (Rummagene). Names were converted to human gene symbols, whatever the organism studied; row order is not kept.

Column: 12883_2026_5274_MOESM1_ESM.xlsx-Sheet1-m1A
Genes (10): ALKBH1, ALKBH3, RRP8, TRMT6, TRMT61A, TRMT61B, YTHDC1, YTHDF1, YTHDF2, YTHDF3

Column: 12883_2026_5274_MOESM1_ESM.xlsx-Sheet1-m5C
Genes (13): DNMT1, DNMT3A, DNMT3B, NOP2, NSUN2, NSUN3, NSUN4, NSUN5, NSUN6, NSUN7, TET2, TRDMT1, YBX1

Column: 12883_2026_5274_MOESM1_ESM.xlsx-Sheet1-m6A
Genes (22): ALKBH5, HNRNPA2B1, IGF2BP1, IGF2BP2, IGF2BP3, LRPPRC, METTL14, METTL16, METTL3, NPLOC4, RBM15, RBM15B, RBMX, RBMY1A1, SNRPC, WTAP, YTHDC1, YTHDC2, YTHDF1, YTHDF2, YTHDF3, ZC3H13

Column: 12883_2026_5274_MOESM1_ESM.xlsx-Sheet1-m7G
Genes (23): CYFIP1, DCP2, DCPS, EIF3D, EIF4A1, EIF4E, EIF4E1B, EIF4E2, EIF4E3, EIF4G3, GEMIN5, LARP1, LSM1, METTL1, NCBP1, NCBP2, NSUN2, NUDT11, NUDT16, NUDT3, NUDT4, SNUPN, WDR4

Column: 12883_2026_5274_MOESM1_ESM.xlsx-Sheet1-Pseudouracil
Genes (12): DKC1, GAR1, NHP2, NOP10, PUS1, PUS10, PUS3, PUS7, RPUSD1, RPUSD2, RPUSD3, RPUSD4

Column: 12883_2026_5274_MOESM1_ESM.xlsx-Sheet1-mcm5s2U
Genes (7): ALKBH8, CTU1, CTU2, ELP2, ELP3, ELP4, URM1

Column: 12883_2026_5274_MOESM1_ESM.xlsx-Sheet1-APA
Genes (14): CPSF6, CPSF7, CSTF2, CSTF2T, FUS, NOVA2, NUDT21, PABPN1, PCF11, RBBP6, SF3B1, SRSF3, SRSF7, U2AF2

Column: 12883_2026_5274_MOESM3_ESM.xlsx-candidate_gene_go_cc-geneID
Genes (16): APOBEC3F, ATP2C1, ATP8A1, CNOT2, CUL4A, CYBB, DLG1, EIF1AX, EZR, HLA-DQB1, IFT57, ITGB1, KDM6A, OGT, PPP2CB, URI1
